Gene lists read by software from the paper's tables and supplementary files (Rummagene). Names were converted to human gene symbols, whatever the organism studied; row order is not kept.

Genes (15): ABHD16A BAG6 C6orf132 C6orf47 CCND3 CSNK2B DAAM2 FANCE MAP3K7 MOCS1 PPARD PRRC2A RSPO3 TAF8 USP49
Column: fgene-14-1088223.nxml--Gene
Caption: organized the output to show the identified genetic main effects and G×E interactions in **Table 1**  Identified main and interaction effects based on the genes from the Wnt signaling pathway on chromosome 6TAF8USP49MAP3K7CCND3DAAM2MOCS1BAG6RSPO3C6orf47PRRC2APPARDFANCEC6orf132ABHD16ACSNK2B

Paper: PMC10117642
